Gene lists read by software from the paper's tables and supplementary files (Rummagene). Names were converted to human gene symbols, whatever the organism studied; row order is not kept.

Genes (2105): BTBD6, CFAP45, RHBDL2, TM4SF18, ETS1, CCSER2, TGFA, RAB3IL1, WNK4, MPZL3, TECPR2, CNTNAP1, FAT1, H2AC20, MITF, VWA5A, RCAN1, SERPINB1, CASP4, SYNGR3, PRAG1, CYTH2, UBTD1, DYRK4, PCMTD2, ATL1, BEX1, FEZ1, YEATS2, POSTN, APOBEC3D, RARA, AP2A1, SCD, SLFN11, TFPI, IFIH1, DHRS7, PID1, ASB1, RECK, ATP10D, LAYN, MAPDA, C5orf46, DERA, TGFBR3, CCNJL, FGF18, MGP, TTC7A, PTRHD1, GBP3, MEX3B, PHF10, MYBL2, RABGAP1, UNC5B, FOXG1, CD40, MMP10, WASF3, CCNB2, PSG4, OTUD6B, PCDHGA11, EEIG1, TRIB2, CD58, SEL1L3, EXOC3, MARS2, ATP11B, CDCA4, IL33R, CTNNB1, ZNF658, DUSP23, MLIP, FBXW9, PLPP7, NRGN, INA, CEBPD, MAFG, RPGR, CD302, LXN, NUDT14, GFRA1, ARPC5, BAMBI, FZD6, TBX2, TMEM129, ERLIN2, HIP1, WDR20, EHD1, WARS1, SMOX, BMERB1, NOC3L, H1-4, UTP3, GDF5, AADAT, PYGL, C17orf58, SH2D3C, ENTPD7, VPS37B, ASPM, TUFM, TIFA, PAG1, IL7R, MLLT11, ADGRA2, ADAMTSL5, RASA4B, COPG2, NUMBL, CCDC14, SLC16A3, ADRB1, HSD17B14, ID2, TRMT61A, PPM1H, SNCG, JARID2, TCTN2, SH2D2A, PIK3R4, STRADB, DDB2, HTR1B, PTGFRN, CUTC, NTSR1, C7orf25, EVA1A, ARMC7, CSF1, ENOX1, MOCS2, TENT5B, HIBADH, PLS1, PRPS2, TEF, PAPPA, ANTXR1, ZFP69, NF2, TSC22D3, AKT1, SHB, AIF1L, HABP4, ETV5, RGPD5, FAP, LOX, SETD6, MARCHF3, ADAM9, MN1, APOE, EMP3, NUDT11, DAPK3, SMAD6, RPS6KA2, MFAP2, HOXA4, GBX2, CAP2, NT5DC2, SNRPN, TLE2, TMEM100, PALMD, ADM2, MTMR11, FOSL2, NCS1, DEPDC1, CEP295, LARP6, GLIPR2, UBE2S, LZTS3, FGD5, PALM2AKAP2, PMS2, TRIM22, TXNRD1, CLDN11, APLP1, LINGO1, IDH2, SIVA1, FAM171A1, SH3KBP1, MT1M, HEY1, ACTRT3, CEBPB, MLLT3, GSN, FBXO17, SCO1, PCCB, TNFRSF10A, LBH, PRKCA, MICA, NR2F1, NRIP3, TNFAIP3, NECAP1, IL31RA, WIPF1, IGF2BP3, PALM, NLRP1, HMGN3, ANKRD18A, NACC2, SSBP3, ZNF239, S1PR5, MOCOS, CDK14, COX17, GPR68, PTPRF, ERBB2, RNF152, PITPNC1, RABAC1, PPP1R3C, SCG5, MAPK8IP1, SHFL, SAMD1, PHLDA1, ZNF766, LDHB, AGMAT, HECW2, MTCL2, GIPC2, SESN2, ITGA11, GNAS, EXOC6, LZTS1, CELF2, TACSTD2, LRIG1, PPP2R5C, TGM2, INF2, CREB5, ATP8B1, TNFRSF6B, NECAB2, NUDT4B, PHKA2, ZNF703, UGP2, GJA1, GULP1, CIMAP1B, NEMP2, SYBU, KIF13B, CETN2, COX7A1, ACVR1, LOXL2, ZDHHC1, ADGRL2, AKT3, IL1B, TNFRSF1B, HYAL2, HMOX1, GLIS2, FNIP2, CDC42EP4, MINPP1, AIG1, ZNF296, PTGER2, ADA, JAGN1, H2BC12L, FADS2, BLOC1S3, ST6GAL2, TSKU, CHCHD10, KANK3, ATP5ME, PLEKHO1, AMTN, PPP1R15A, ERG, HOXA11, ABCA1, TERT, CLEC2B, MRPS6, LRRC17, MRPL32, FIG4, STK17A, PCDHGA10, TNNT1, MGLL, RCN3, NR1D1, KCNJ6, NGF, TRPC4, RAB11FIP5, EXOSC4, CRIP1, PDE2A, PDGFRL, ADRB2, CDK17, ME1, DHRS2, CXCL11, PGM1, FKBP5, TBX1, SIK1, DNER, CYBRD1, IKZF2, PRSS35, FNBP1, SLC9A7, SPOCK2, NOG, RAP1GAP2, CDCA7L, DNAJC19, TAF1A, FRRS1, SGO2, ZG16B, PDGFD, STPG1, BOLA2, SPTLC2, ZBTB16, RNASE4, PDPN, PRKAR2B, BAG5, QNG1, DHRS9, ERAP2, ACSL3, RNF168, PDSS2, BRSK1, SQOR, RUMY3, RNF5, TLE4, C1orf21, MAPKAPK3, CTSS, RPA3, MYZAP, KHDC1, REEP4, TTC3, MTMR10, MBOAT2, MCC, DHX32, KCTD12, GLRB, EML1, F3, SCG2, GNAI1, OPN3, CDC42EP5, RHOBTB3, BCOR, PIM1, SLFN13, TMT1A, CCDC18, HPSE, SLC7A2, ICAM1, PPP2R5B, ANK3, DAPK1, HAS2, ATL3, CABLES1, TMEM45A, TRIM62, CA5B, IER5, TLCD1, ADAMTS7, ORC2, PDE4A, AGTRAP, GRIN2D, CDC42EP1, PSMB8, XKRX, PRKCH, CINP, IFITM3, MILR1, MGARP, STK40, OASL, SERPINB2, BEND7, SSR1, CADM3, ST3GAL4, KHDRBS3, PDCD2L, ME3, SLAMF9, PROC, KCNK2, RASSF1, DBNDD2, UGCG, OLAH, SMARCD3, LRP11, ARL9, STAMBPL1, ZFY, B3GNT9, EXOC3L1, SIRT2, GLI2, HOXD9, MAP1B, SPAAR, THEMIS2, HOXA10, ITGA6, INAFM2, WDR77, PHLDA3, MYPN, AGFG2, HTR7, ZNF608, ESX1, PLPPR2, TNS2, FOXF1, HSPG2, DUSP8, BLVRA, PTGS2, RHOF, RBMXL1, CPQ, LIMS4, MED11, MAGEF1, ODC1, SMIM3, ALPL, PCNP, PARP14, THSD1, NAGS, NHERF2, MGAT5, USO1, FAHD1, PRSS12, PRNP, PSMB10, SLC18A3, DNAAF2, SLC16A4, DDIT4, HINT3, TUBA4A, MAP1LC3A, KCNK6, GCA, UBE2L6, TAPBP, TIMP4, PLCD3, BCAM, HK1, ARMCX2, HIP1R, LIN7A, KCTD14, PELI1, NUDCD1, NPR2, ANKRD28, FMNL1, HERC3, MCM3, TEX2, PPP6C, GADD45B, SLC6A15, HSD11B1, ADGRL4, PTPRJ, RPS6KA3, RCCD1, ISG20, SMPD4, SNCA, ZCCHC9, TARS3, LRP8, EFNB3, GPD2, RGS20, RPS4Y1, PRR16, SLC46A3, NFATC1, SCARF2, HTATIP2, APC, PAQR8, PCDHGA12, RASA4, FZD2, PRR5L, CYP27C1, NR2F2, LYSET, TBC1D4, RHOJ, ACVRL1, MFSD1, RGPD8, PCGF2, GNPNAT1, HCLS1, VEGFA, TNIK, TMEM204, TMEM265, HERC6, TFAP2A, COA3, AMN1, GLUD1, SERPIND1, VSTM2L, CDR2L, NME4, NPR3, HOXB6, ABL2, CDKN1A, RPL22L1, CST6, EFR3B, YBEY, RARG, CUEDC1, ISL2, MANSC1, AGA, ATOH8, WDR35, RUMY4, SRGN, CITED2, DIPK1B, TMEM65, TMEM187, PIN4, IL6, TXLNG, PRKCZ, MARK3, NXPH4, RGL1, RNF26, SPRY1, RNASE1, EPAS1, SCFD2, ITGA1, BBS12, SCRN3, SDC4, KRT81, IQCB1, SMCO4, ZFP1, LSM2, SIDT2, GMDS, INSYN2B, PLAAT4, DMAC2, POLR2B, SLC39A4, KDM5C, GTF3A, TIPARP, EID3, FRMD4B, CNR1, STN1, DNAJC6, KANK1, FANCL, SFN, KPNA2, SDC2, AKR1B1, CPZ, FABP3, EREG, MFN1, FSCN1, CD82, GLRX, TAP1, CTF1, KCTD20, ECHDC1, DEMA1, UBC, SETD3, TSPYL5, RNF130, GAL, SUSD5, ZNF365, SLC25A25, BATF3, SF3B3, COQ3, ZNF358, SH3PXD2A, ID1, MACIR, FBXL16, PM20D2, HSF2BP, CDIP1, CRYAB, KDELR3, BTBD3, PDCD4, PVR, RBM14-RBM4, IFI6, CLDN14, PTHLH, CARD16, ARL8A, ABCG2, SERPINA3, PLK2, IFFO2, PARP1, NDUFC1, BMPR2, ADAMTSL3, ADCY3, HOXA2, TSPAN2, PCDH1, ACTG2, GNA14, RNF14, GDF6, STXBP2, ZNF469, ANKRD36C, PDK4, NDN, BBX, LRRC8A, PDE3A, RAB42, MLF1, LIPA, VCAM1, RAC3, CHAC1, CXCL8, WNT5A, XRN1, SLCO2A1, CC2D2A, CEP170B, KLF13, TFF3, FZD8, ANAPC4, HBA1, NFYA, RIGI, HSPB2, PNP, SLC1A4, FAM78A, PARP3, TRAM2, SPECC1, NOTCH1, ARG2, PRPF38B, SEH1L, GRK3, TMEM38B, CHSY3, TAP2, H2AX, RASGRF2, KLHL26, FBXL17, CXCL2, FIGNL1, NEGR1, RIN2, MTMR1, HDDC2, ALDH6A1, CRMP1, VMA12, TSFM, CLDN7, UCP2, SLC7A11, SEZ6L2, GEM, LMO7, BIRC3, SYNPO, HEYL, UACA, VEGFC, EHHADH, CCND1, HAS1, ERRFI1, KRT14, AKIRIN1, TNS1, PTK2B, TOX, TOP2A, LDOC1, STX3, PSCA, GSTM3, PALD1, MMP16, DIP2C, EEF1AKMT1, ADD3, ITM2C, LIMS3, APRT, ERMP1, ADAMTS4, KDM1B, OMD, DPY19L4, NID2, ABHD12, MAP7D3, THAP1, PDGFB, OAZ2, TIMP3, PACSIN3, RAB3B, FGG, CPNE8, DSP, H3C11, PRMT2IP, PPP1R14A, SIM2, PIR, PLSCR4, CRADD, KCTD16, MAP2, GBP2, PTPRM, RERG, COMP, HDAC5, PTPN7, B3GNT8, LAMB3, C1GALT1, SECTM1, MMP2, TRIB1, ARPC3, ATP5MJ, ICA1, CCNG2, AK1, LRBA, UHRF2, ZHX2, MRC2, RIBC2, MEF2C, PDGFC, C1orf54, CPNE3, MTMR7, TRMT13, REEP3, TANC2, GBGT1, RGPD6, CYTH3, CHST14, PPP1R13L, RHOU, ACAT2, OSBPL1A, TMEM233, PIK3R1, CERS6, PICALM, VCAN, MID1IP1, SLC35F3, ROR1, ZNF229, AVPI1, WDR19, DDR2, RFC4, PREX2, C1RL, MPZL2, MCTP1, CLMB, MR1, FAM43A, EGR1, RAB20, STYK1, MTA1, COL1A2, SEC14L2, CIZ1, TNFRSF21, CTSL, KLHL29, RBBP7, GRAP, IGFBP6, OTUD1, TRAM1L1, PRKD1, ENTREP1, CPA4, PARP9, CACNA2D1, MMAB, KRT80, RPP25, SPRY4, TATDN3, ITGA10, HSD17B10, KRT19, SULT1A4, GPAT2, MT1G, TBC1D8, RTP4, SHISA2, PTPRG, LNX2, ADGRF5, POP5, SOCS2, CORO2B, BBS10, DNM1, FRG1, C8orf88, AHNAK2, GFPT1, SLIT2, HLA-A, SNAI1, DNAJA4, HOXB4, APCDD1L, OLFML2A, RNLS, CDH4, KIT, ADAMTS15, THOC3, ABCC4, PKP2, PACRGL, CERCAM, MYL9, KIRREL3, JAZF1, ZDHHC13, BCAT1, AGMO, TRPM2, PFKFB3, TRAF3, STIM1, HK2, F8A3, NDRG4, SDK1, POPDC1, TMEM35A, OCIAD2, SOX9, THBD, TMEM92, NUAK1, CDH13, SYNE1, FAS, EPB41L4B, METTL27, TNFSF4, MYEOV, NT5DC1, PODXL, EXOC3L2, WNT2B, TGOLN2, RAB3IP, SMIM11, P4HA2, HEBP1, IFT57, LRRC8D, ZC4H2, PSTPIP2, FAM111B, MFNG, ASMTL, S1PR3, CGAS, ARHGEF35, CD68, ABCB1, EPB41L5, CUL4B, ZDHHC2, DMTN, IFI27L2, PGRMC2, FAM13B, RMDN2, PSG5, MTERF3, HCAR1, TRAF1, PCDH18, ATP6V1B2, AASS, TSHZ1, SLC39A14, LAMP3, DHX58, GPANK1, TXNRD3, USP4, NUP107, MED15, SMIM30, ORMDL3, FUNDC1, TRMT11, SMAGP, IFI44, MYC, ADPRHL1, PLOD2, AXIN2, STAT6, PHLDB2, PPP1R3B, HOXC8, HSPA4L, PLCL2, TRIM61, TXNIP, SAPCD2, CNTNAP3, CNN3, SOX18, SULT1A1, PHF19, PPP1R26, GLYCTK, RBP7, CRYZ, C20orf96, DDX60L, CALCRL, BAG2, PIK3CA, BMP6, METRN, CCZ1B, TAMM41, PAPSS1, SMC6, C1R, PACS1, NAAA, NAB1, CD81, C6orf132, PHF2, POPDC3, CXCL5, CMTM3, CPNE2, FERMT1, GGT1, NSG1, MARVELD2, NOP9, FAT4, RDX, APOL1, KAZN, ARHGAP18, PTGDS, RAB30, COL8A2, KLHL4, CERS4, ZFP36L2, RRP15, ACSL5, MCL1, SOX17, PLPBP, SERPINE2, C1orf198, SEPTIN5, C1GALT1C1, NIPAL4, HOXD8, KIFC3, STARD13, PIERCE2, TGFB1, ZNF256, PI16, PAX8, LIN7B, SYAP1, RCHY1, LYSMD2, LYAR, SERINC2, MAN2B2, PIK3R3, GALNT7, ID3, ARRDC3, CYRIA, MMP1, TOMM34, ANKRD36, ALCAM, XAF1, MRM2, CHURC1-FNTB, TJP1, RPL39L, DTX3L, DPYSL4, SERTAD2, RBMS1, JDP2, CRYBG1, CLDN1, WWTR1, MAMLD1, DPYSL3, DDX3Y, SELENBP1, PELO, GCNT2, ACTBL2, NFXL1, CMBL, TCN2, KLHL13, TNFSF11, SLC22A23, CHSY1, GLB1L, HRH1, ZDHHC18, MAF, CSRP1, PTPRB, COX15, PSME2, STC1, MAPK13, PLD3, HBEGF, MGST1, NAALADL1, AP3S2, SLC4A7, IL6R, FAM171A2, S100A3, UBP1, ADGRL1, RAB15, ADAM12, MED28, AHR, DYSF, GARRE1, HAPLN1, NUDT18, SULT1E1, SHROOM3, IHO1, RNF11, RFT1, UBXN2B, MME, MIOS, ZFP36, FAM89B, CDA, PEG10, TCIM, RNF150, CLEC11A, NDUFAF1, OAS2, DCLK1, SIX2, FAM216A, TCAIM, BMF, APOL2, LMBR1, TNFSF12-TNFSF13, MYLK2, LAPTM5, NRARP, JAG2, YIPF1, NANOS3, MANEA, RUNX1T1, GSPT2, NCOA2, DACT1, CAMK2D, SHISA5, BPGM, IFNGR1, NRIP1, PTPN2, MXD4, PAK1, ARHGEF5, SERPINA1, TASOR, SCN1B, PIK3CB, PAX9, PPIL3, PLSCR1, RNF34, IL21R, KRT17, IFIT3, SLC19A2, CCDC8, CASP1, TMSB15B, SCD5, PLCB4, LRP3, ANPEP, UNG, FAM114A1, STARD8, CCN2, SPRY2, TSSC4, MMUT, TBC1D12, CD109, LYN, NOX4, WDR36, EBPL, PLXNA4, APOD, DNAJC1, NCBP2, ZNF503, LETM2, IRAK3, HLA-B, SULF1, SLC45A1, GLIPR1, LRP1, HES1, CNTNAP3B, NFATC2IP, HOXB3, CCDC85C, IL15RA, RASSF8, POLE4, ARRB1, ZNF185, NRP2, PRRX1, SLC6A8, SIX4, RNF24, COPS8, ANKRD22, PLA2G4A, H2BC9, EIF2B1, CRIP2, DKK3, CTSO, C1orf226, CTSV, SH3BGRL2, EPSTI1, RNF144B, ARHGAP25, IL32, NUDT7, CLEC14A, EPN1, MYCT1, SOD2, HPF1, NTN4, RRP7A, ZNF860, B3GALT2, MYH10, GK5, CABCOCO1, HOXA3, TMEM240, NUP50, KCTD11, PMP22, COL6A2, PLPP3, GSTM1, MATK, RIN3, TP53I3, DOCK2, TMEM171, RASIP1, REXO5, IFI35, IRX3, TRPV2, NIPAL3, TMEM54, ECHDC3, VEPH1, LMBRD1, CREB3L1, ABI3, FRMD8, MLXIP, LFNG, SIGLEC15, IFIT5, CXCL1, SPTLC3, DNAJC15, GNG2, RNPEPL1, CARD11, APOBEC3C, HEG1, BID, TCF7L1, GPX7, MIPEP, KLF9, DCLK2, PLAG1, TMEM121, BBS2, LPCAT2, SRPK1, FHOD3, LIFR, UBE3A, VSIG10, CXCL3, SLC2A3, SV2A, NMI, PRUNE2, GGCT, HERC5, TK1, COL4A6, GABARAPL1, CASP8, F2RL2, TWIST1, SNN, DDX60, PANK4, RNF148, VAMP8, DSEL, RGS4, C1QL4, UAP1L1, GPN3, CCDC88A, FRMD3, PRSS3, CD44, PTGS1, TMEM123, MEDAG, EMB, FLRT2, JAM3, SEMA7A, RGCC, NPDC1, NAB2, ABCD3, ROBO4, ZNF512, IRF2, GBP1, CMKLR2, LATS2, CFB, GPR39, NREP, CCDC32, FDXR, LPCAT1, RAB28, SPINDOC, RTL10, NT5M, TSLP, CDKN2A, EPHB4, ACVR1B, LY6E, INPP5D, CCNK, PTGER4, MICAL2, QPCT, C11orf52, PREX1, TEK, MCCC1, MT1A, CCL28, AQP3, PNMA8A, PCYOX1, CARMIL2, PRMT6, FOXS1, PIK3IP1, MAP3K2, HMGA2, RHPN2, AK4, CHRNB1, IGFBP5, TIMP2, FANCE, ZXDB, DPP4, GPX3, ZNF428, MARCHF2, ZNF560, PRKCD, GPR162, CCIN, SLC25A28, ARHGEF3, CMTM8, PPP1R13B, FBLN5, FARS2, CDH24, FLVCR2, RBL2, APOBEC3G, MRFAP1, H4C3, MATN3, TSPYL2, ACAA2, ELOVL6, INSIG1, GGT5, DEPDC7, TLR2, ZFPM2, CAPN11, ETV4, COMMD7, TMEM154, SPARC, HOXA7, HAPLN3, GSDME, GPR150, PLAUR, PNRC1, CXCL6, KIF16B, CST3, RFX5, COPZ2, TGFBI, TRIM38, KLHL5, MARK4, KLF15, WDFY1, RGS17, CBFB, KCTD15, LDAF1, SLC43A3, TFPI2, CFAP97, HSPA2, PLGRKT, FAM241A, TEX261, RSF1, IFI44L, PECR, DUSP4, LMNA, EIF4EBP3, H2AC11, ECM1, PTPN3, PHPT1, KRT18, IFITM1, SDHAF3, TENT5A, CHKA, HPS3, ITGBL1, TEAD1, HMGA1, EFNB2, NPY4R2, NEDD9, TMEM200B, PIANP, MAMDC2, CA2, TRAF3IP2, ITPKC, NCK2, HDGFL3, TNS3, TBX3, PCDH10, EIF1AX, HYAL3, BEX4, MATN2, GOT2, OMA1, SPESP1, CDC42BPB, CHST10, ATF5, SLC6A6, PGF, HS6ST1, OSBP2, CDCA8, IL13RA1, CAPN5, THBS3, IFI16, S1PR1, ESAM, MSMP, FRMD6, NNMT, TAMALIN, BLVRB, PEX7, CADPS2, PTER, HLA-C, NOP14, LYPLA1, MACROH2A2, KLF12, ZNF804A, FGFR1, MINDY2, IL1A, CLCN3, STAM, MAP2K3, IGFBP1, H2BC14, MGST2, RELT, DAB2IP, ARHGDIG, GIPC3, KIF18A, UHMK1, CDH5, RXRA, NRCAM, SH3TC1, ZNF730, STC2, ZNF485, RAB11FIP1, TOX2, SLC38A5, TPBG, CIB2, FCRLB, STEAP1, SIRPA, UCHL1, HMGN4, FBXL7, LAP3, PIP4K2A, HEBP2, RRAS2, TNC, C1QTNF5, IRS2, PRMT9, CLEC3B, C12orf75, NALCN, RHOG, TMEM200A, HLA-DPB1, NQO1, IL17RC, GOLGA2, BMP1, SCN8A, SLC43A2, MZT2B, DCTD, COL5A1, AP1AR, PXK, TRIP6, DYRK2, VPS25, IRF6, MVB12B, ZNF362, ERAP1, GRAMD2B, P2RY2, SMAP2, EMP1, DYNC1H1, F11R, LTBP3, UBA6, TSHZ3, GDF15, CYP2U1, SEPTIN6, GHDC, MPP2, MX1, HOXC9, DUSP6, NANOS1, SERTAD3, COXFA4L3, MDFI, ARL17B, BNC1, PEX11B, ARL4C, STEAP1B, SPACDR, SHQ1, SIX5, TCF15, DMD, SNX30, SPOCD1, C18orf54, ITM2A, RASA2, CHST3, TPCN1, IVNS1ABP, GAREM1, CCHCR1, SGCE, FLT1, LIMS2, TRPC1, RAB38, COL1A1, BST2, TCF7L2, FBN1, HNF1B, CDKN2C, OAS3, SACK1D, FNDC10, TEDC1, KLF2, FARP1, MAPRE2, GAMT, SMG9, APOM, TNFAIP2, LRRC1, NUDT12, H6PD, CYTH1, ABL1, ITGA2, H2BC12, TMEM158, FOSB, APOC3, SWAP70, LIMS1, SIPA1L2, IPO4, SULT1A2, CRISPLD2, FLT4, IER5L, TUBB2A, HCN2, ABLIM3, PSMB9, PLEKHA7, SOX13, ARHGAP31, TMEM88, ALG6, SURF1, ALOX5AP, BAZ2B, JRK, ZFP69B, C19orf33, SMC1A, ATF4, CEMIP, DCBLD2, MAPK11, LAPTM4B, ADGRA3, RBP4, C1QTNF2, HOXD10, ANKRD50, AFAP1L1, CRLF1, RGMB, GAR1, COL18A1, H3C4, KCNAB1, ADTRP, MGMT, ZNF134, COL13A1, EXT1, RCAN3, PLD6, CCND3, RUNDC3B, FBXL5, BCL6B, MEIS2, APOC1, FGD4, PERP, TPK1, GMFG, APOL6, TFB1M, CKB, SHISA3, GCNT1, H2AC12, EVL, MICALL1, STXBP5, CTSF, VLDLR, ARSL, FAH, MYLK, DUSP5, TLN2, EVA1C, RWDD2B, RTN2, PLTP, NEK4, HLA-F, COL6A1, DSE, IFIT1, WLS, CYP1B1, ITPK1, ARSI, TRAPPC6A, CNN1, LPXN, PODXL2, ZNF32, SAMHD1, NEFH, ARSD, IL1RAP, G0S2, TMEM127, ISYNA1, RPL9, LGALS3BP, PPP2R3A, GYPC, B4GALT1, CXCL12, ITGB3, CCDC85A, TRABD2A, STAT1, DOK1, RIPK2, MBTPS1, KLF10, ERFE, PRKCE, CLIC3, PLVAP, CDC25B, HES4, FGF2, TMEM59L, NPPB, CA12, APOBEC3B, GIT1, TTC39C, COL8A1, EPB41L3, RGS9, SFRP1, PHGDH, IFIT2, CCL5, PAFAH2, PIERCE1, MYO10, CFH, DLGAP1, PLAAT3, MSMO1, PAWR, PCSK9, PNPLA4, EIF1, FBN2, POMZP3, ATOSB, STMN3, EAF2, TSPAN15, TAGLN2, UAP1, GART, MELTF, NRP1, FPR3, HOXA1, CD70, DLG1, DYNC2H1, CDH18, SLC16A12, SCARB1, FEZ2, TMA16, PDE4B, PPM1K, PANX1, TIAM1, SAA1, FBXO25, ELF2, SLC17A9, CREB3, SLC49A3, PACS2, GK, PRKAB2, CCDC68, COPB1, ESM1, MAP3K3, LANCL2, NRK, PTX3, ZFHX4, HRCT1, XRCC4, F2RL1, C9orf40, CCDC85B, ENPP1, CEP15, SNTA1, MTUS1, COMMD8, ZIK1, ANXA1, DPM3, KLC1, PLPP4, SLC41A2, SIX1, NKIRAS2, PRRX2, EPHA5, H2BC11, BRF1, ENDOD1, COL6A3, ATAD1, SLC7A5, OSGIN2, DIPK2A, MEST, ISG15, CENPA, SPOCK1, MTIF3, CCDC25, TAF3, PSAT1, TUSC3, CAVIN3, SULF2, CAMKK1, B3GALNT1, SAMD4B, SULT1B1, PTPRS, CPNE1, EML4, NR1D2, CTIF, PPID, MAP3K14, LIAT1, PAQR5, FZD4, GCN1, F8A1, P3H3, BCL9L, LY75, PHKA1, IL11, IFI27, PAQR7, NOTCH4, ADGRG6, POLR2J2, ALDH1A1, TIPE3, HERC4, FOXL1, OSBPL10, PDHB, AOX1, ITGA5, ITGA4, LGMN, RCOR1, MRPS31, TYMP, NEBL, CREG1, PCBP4, LY6K, EPS8, ZNF395, SKIC3, ING2, ENG, NAV3, C3, MALL, SERPINA5, ALG8, CKLF, ZFTA, MEOX2, SSX2IP, CDK2AP2, CASP9, LONRF1, GTPBP6, FCN3, CABP4, TMEM220, ORAI3, FAM107A, HOXA9, HOXB7, UNC119, EGFL7, EGFLAM, SRPX, PLCE1, DOCK11, CAPZA2, MEGF6, TUSC1, CYGB, TM4SF1, HOXB5, PLPP2, PDE4D, CENPO, SLC44A1, CENPB, MFHAS1, DAW1, PCDHGB4, BDNF, MFSD6, TMBIM4, DKK1, DECR1, ARHGAP29, TSPAN18, BSCL2, IRX2, ENC1, MARCHF4, TTC29, NECTIN1, TMEM156, HLA-DPA1, DSCC1, TMEM268, TP53INP2, SPR, TMEM50B, DDX52, CDCP1, KCNIP4, PTGES, PCDH9, CD200, ULBP3, BHLHA15, MAP1LC3B2, PINK1, TMTC1, ZNF618, ACKR1, KLF5, JMY, BUB1B, PKIA, ZDHHC4, EEF1A2, MCM3AP, NOMO2, HOXD1, ARSK, CDKN2B, PLAC9, SLC20A1, COL12A1, BNIP3, INHBA, ABHD4, SYT15, PARP11, LTBP1, SFXN2, RBM24, GAS2L1, CEND1, VPS52, TRIM32, ECI2, PSD4, DPYD, ERF, RGS5, STBD1, JCAD, HDLBP, CRTC3, ADAP1, PLK1, TXNDC16, SH2D4A, H2AC25, HOXA5, MAOA, SLC5A3, SMAD9, NFKBIB, RPA1, COL5A2, TLR4, RALB, AS3MT, ZRSR2, HMCES, CTHRC1, ADM, PCID2, MEIS3, DAB2
Column: 42003_2026_11283_MOESM3_ESM.xlsx-Flow-_HMEC-1_vs_hCMEC-D3-Unnamed_1

Paper: PMC13731646 (part 2 of 2)
